Paper: PMC10796460
Gene lists read by software from the paper's tables and supplementary files (Rummagene). Names were converted to human gene symbols, whatever the organism studied; row order is not kept.

Column: Table_1.xlsx-ALL_DEG_vs_controls-gene_id
Genes (123): ABCA7 ADAM28 AFF3 AGMO AHSP ALAS2 ALDH9A1 ANXA3 APOL1 ATP5F1C B2M BANK1 BCL2A1 BLVRB CA1 CAMK2D CAPZA1 CAPZA2 CCNC CD180 CD48 CD52 CD69 CD74 CD83 CDA CDC34 CHI3L1 CLC CNDP2 COL19A1 COX7A2 COX7B COX7C COXFA4 CR2 CRISPLD2 CSTB CTSH CXCL8 DEFA3 DHRS9 DSP DSTYK DYSF EBF1 EIF1AX ENGASE FCER1G FN3KRP FPR1 GIMAP2 GMFB GPR155 GYPC GZMA GZMK H4C3 HBB HDHD5 IER5L IPMK ITM2A JAKMIP1 KCNE1 KRT1 LYZ MARCHF3 MATK MEGF9 MT2A MYL6 NDUFA7 NUCLEOLIN NUDC OSBP2 OSTC PALM2AKAP2 PCDH9 PI3 PITHD1 PKN1 PLEKHM2 PNN RNF11 RPL23 RPL27 RPL28 RPL29 RPL30 RPL35 RPL39 RPL41 RPL9 RPLP1 RPS14 RPS15A RPS21 RPS27 RPS28 RPS3A RPS7 RPSA RSL24D1 S100P SAXO2 SEC62 SIGLEC10 SLC9A7 SOCS3 SRGN SYTL2 TENT5C TFCP2 TLCD4-RWDD3 TNFAIP6 TPT1 TSPAN5 UBXN6 UQCR11 UQCRQ YOD1 ZDHHC21

Column: Table_1.xlsx-ALL_DEG_vs_controls-gene_name
Genes (125): ABCA7 ADAM28 AFF3 AGMO AHSP ALAS2 ALDH9A1 ANXA3 APOL1 ATP5F1C B2M BANK1 BCL2A1 BLVRB CA1 CAMK2D CAPZA1 CAPZA2 CCNC CD180 CD48 CD52 CD69 CD74 CD83 CDA CDC34 CHI3L1 CLC CNDP2 COL19A1 COX7A2 COX7B COX7C COXFA4 CR2 CRISPLD2 CSTB CTSH CXCL8 DEFA3 DHRS9 DSP DSTYK DYSF EBF1 EIF1AX ENGASE FCER1G FN3KRP FPR1 GIMAP2 GMFB GPR155 GYPC GZMA GZMK H4C3 HBB HDHD5 IER5L IPMK ITM2A JAKMIP1 KCNE1 KRT1 LYZ MARCHF3 MATK MEGF9 MT-CO1 MT2A MYL6 NDUFA7 NUCLEOLIN NUDC OSBP2 OSTC PALM2AKAP2 PCDH9 PI3 PITHD1 PKN1 PLEKHM2 PNN RNF11 RPL23 RPL27 RPL28 RPL29 RPL30 RPL35 RPL39 RPL41 RPL9 RPLP1 RPS14 RPS15A RPS21 RPS27 RPS28 RPS3A RPS7 RPSA RSL24D1 S100P SAXO2 SEC62 SIGLEC10 SLC9A7 SOCS3 SRGN SYTL2 TENT5C TFCP2 TLCD4-RWDD3 TNFAIP6 TPT1 TSPAN5 UBXN6 UQCR11 UQCRQ YOD1 ZDHHC21 ZNF91

Column: Table_1.xlsx-Ribosome-ENSG00000233927; Table_1.xlsx-Ribosome-ENSG00000233927_1
Genes (16): RPL23 RPL27 RPL28 RPL29 RPL30 RPL35 RPL39 RPL9 RPLP1 RPS14 RPS21 RPS27 RPS3A RPS7 RPSA RSL24D1

Column: Table_1.xlsx-Ribosome-RPS28
Genes (17): RPL23 RPL27 RPL28 RPL29 RPL30 RPL35 RPL39 RPL9 RPLP1 RPS14 RPS21 RPS25 RPS27 RPS3A RPS7 RPSA RSL24D1

Column: Table_1.xlsx-oxidative_phosphorylation-ENSG00000165629; Table_1.xlsx-PD_AD_HD-ENSG00000165629
Genes (7): COX7A2 COX7B COX7C COXFA4 NDUFA7 UQCR11 UQCRQ

Column: Table_1.xlsx-oxidative_phosphorylation-ATP5F1C; Table_1.xlsx-PD_AD_HD-ATP5F1C
Genes (8): COX7A2 COX7B COX7C COXFA4 MT-CO1 NDUFA7 UQCR11 UQCRQ

Column: Table_1.xlsx-METABOLIC-ENSG00000165629
Genes (12): ALAS2 ALDH9A1 CDA CNDP2 COX7B COX7C COXFA4 DHRS9 IPMK NDUFA7 UQCR11 UQCRQ

Column: Table_1.xlsx-METABOLIC-ATP5F1C
Genes (13): ALAS2 ALDH9A1 CDA CNDP2 COX7B COX7C COXFA4 DHRS9 IPMK MT-CO1 NDUFA7 UQCR11 UQCRQ

Column: Table_1.xlsx-NAFLD-ENSG00000189043
Genes (8): COX7A2 COX7B COX7C CXCL8 NDUFA7 SOCS3 UQCR11 UQCRQ

Column: Table_1.xlsx-NAFLD-NDUFA4
Genes (9): COX7A2 COX7B COX7C CXCL8 MT-CO1 NDUFA7 SOCS3 UQCR11 UQCRQ

Column: Table_1.xlsx-Cardiac_muscle_contraction-COX7A2
Genes (5): COX7B COX7C MT-CO1 UQCR11 UQCRQ
